Paper: PMC5716921
Gene lists read by software from the paper's tables and supplementary files (Rummagene). Names were converted to human gene symbols, whatever the organism studied; row order is not kept.

Column: v1.xml-Table_2-Nearby_gene; v1.xml-Table_4-Unnamed_1
Genes (17): BST1 CCDC62 DDRGK1 FGF20 GCH1 GPNMB HLA-DQB1 INPP5F LRRK2 MAPT MCCC1 RIT2 SIPA1L2 SNCA STK39 TCEANC2 VPS13C
